Gene lists read by software from the paper's tables and supplementary files (Rummagene). Names were converted to human gene symbols, whatever the organism studied; row order is not kept.

Genes (1289): A1BG, A2ML1, A4GALT, AADACL3, AARS2, ABCA12, ABCA2, ABCA3, ABCA4, ABCB11, ABCB7, ABCC11, ABCC2, ABCG8, ABHD15, ABHD16A, ACAN, ACCSL, ACIN1, ACKR5, ACSF3, ACSM2B, ACSS1, ACTR3C, ADA2, ADAM10, ADAM21, ADAM8, ADAMTS12, ADAMTS14, ADAMTS4, ADAMTS6, ADAMTS7, ADAMTSL3, ADCK1, ADCY3, ADCY9, ADGRA1, ADGRE1, ADGRF4, ADGRF5, ADHFE1, ADM, ADPGK, AGMO, AHNAK2, AHSG, AIPL1, AIRE, AKAP13, AKAP3, AKNAD1, AKR7A3, ALCAM, ALDH1B1, ALDH1L1, ALDH3B2, ALDH4A1, ALG12, ALPK1, ALPK2, ALX4, ANKLE1, ANKRD18A, ANKRD50, ANKS1B, ANO8, AP1M2, AP3D1, AP4E1, APBA2, APLP1, APOB, APOBEC3F, APOBR, APOC4, APOL1, APPL2, ARAP1, ARFGAP3, ARHGAP25, ARHGAP8, ARHGEF10L, ARHGEF17, ARHGEF28, ARHGEF7, ARSG, ARSI, ART1, ASIC4, ASMTL, ASPRV1, ASPSCR1, ASRGL1, ASTL, ASTN1, ASTN2, ASXL1, ATG2B, ATG4D, ATG7, ATOSA, ATP10D, ATP1B4, ATP4B, ATXN2, AVEN, B3GALT5, B4GALNT2, B4GALT7, BAG3, BDP1, BFSP1, BMP5, BPIFB4, BRME1, BSN, BTN2A1, C10orf71, C10orf90, C11orf68, C1QTNF1, C1orf167, C1orf94, C22orf23, C22orf31, C3orf80, C4orf50, C7orf57, CAB39L, CABIN1, CACHD1, CACNA1H, CACTIN, CALHM1, CAMKV, CAMTA2, CAND2, CAPN12, CARD11, CASP9, CBARP, CBLB, CCDC110, CCDC12, CCDC148, CCDC159, CCDC183, CCDC27, CCDC40, CCDC71, CCDC74B, CCDC88B, CCDC9, CCNE2, CCNJL, CCT5, CD302, CD86, CDAN1, CDCA4, CDCP1, CDH1, CDH15, CDHR2, CDK11A, CEACAM6, CEP192, CEP290, CEP55, CERS3, CES5A, CFAP69, CHAT, CHERP, CHPF, CHST15, CIB4, CILK1, CILP, CIROZ, CIT, CLCNKA, CLCNKB, CLEC10A, CLEC18A, CLMN, CLOCK, CLPTM1, CLTCL1, CNOT3, CNOT4, CNR2, CNST, COG3, COG8, COL16A1, COL1A1, COL22A1, COL23A1, COL24A1, COL28A1, COL4A3, COL5A1, COL5A2, COL6A1, COL6A2, COL6A3, COL7A1, COL9A2, COLEC12, COMMD8, COPE, COQ8B, CPA6, CPAMD8, CPN2, CPNE1, CPXM2, CRB2, CRTC3, CSF1, CSF1R, CSF2RA, CSGALNACT1, CSPG4, CST3, CSTL1, CT47B1, CTAGE1, CTAGE9, CTNNA2, CTRL, CTSK, CTXN3, CUBN, CUL7, CXCL16, CYB5R2, CYP2A7, CYP2C19, CYP4F12, CYP4F3, CYP4V2, DAPK1, DAPL1, DCAF6, DCHS1, DCLRE1C, DDAH1, DDX11, DDX31, DDX51, DEFB132, DENND1A, DENND2A, DENND6B, DEPDC1, DGKI, DHRS2, DHRS3, DHRSX, DIDO1, DIPK1C, DLG5, DLK2, DLL3, DMBT1, DMRT3, DMRTC2, DNAAF1, DNAAF5, DNAH17, DNAH3, DNAH5, DNAH8, DNAJB13, DNASE2, DNHD1, DNMBP, DNMT1, DOCK6, DOCK9, DPCD, DPPA4, DRC1, DRD1, DRD4, DROSHA, DSCC1, DSPP, DUOX1, DVL1, DYNAP, DYNC1LI1, DZANK1, DZIP1L, E2F4, EBF2, ECEL1, ECHDC3, ECT2L, EDEM3, EEF1AKMT3, EFCAB12, EFCAB7, EFEMP2, EFHB, EGFLAM, ENC1, ENO3, ENPP6, ENPP7, ENTPD4, EPCAM, EPHA3, EPN2, EPS8L3, ERCC4, ERG, ERV3-1, ESPL1, ESPNL, ESR1, ETAA1, EVC2, EVI2A, EVPL, EXOSC5, F2RL1, F5, FAAH2, FAIM, FAM178B, FAM47B, FAM53A, FAM86B1, FAM86B2, FANCA, FAT1, FAT2, FAXC, FBN3, FBXL13, FBXO34, FBXO40, FBXO47, FBXW10B, FCGBP, FCGR2C, FCN2, FECH, FEZ2, FGFRL1, FHOD1, FIZ1, FLG, FLNB, FLNC, FLVCR2, FOLH1, FOXD4L5, FOXD4L6, FOXRED2, FRAS1, FRMD4B, FRMPD1, FRMPD2, FRYL, FSD1, FSIP2, FTHL17, FUT5, FUT6, GABRA5, GAK, GALC, GALNT18, GAS2L3, GATA5, GATD3, GBP1, GC, GCKR, GDF9, GDPGP1, GFM1, GFRA1, GFRAL, GK2, GLT6D1, GLTPD2, GLYATL3, GMEB2, GMPPB, GNL1, GNPTAB, GOLGA3, GOLGA6C, GOLGA6D, GOLGA6L1, GOLGA6L10, GOLGA6L2, GOLGA6L6, GOLGA8H, GOLGA8M, GOLGA8O, GOLGA8S, GOLGB1, GPAA1, GPC6, GPLD1, GPR157, GPR35, GPR42, GPRIN2, GRB10, GRIN3A, GRIN3B, GRK4, GSDME, GSG1L, GSTM5, GTSE1, GXYLT1, H3C3, HAAO, HAL, HAUS3, HAVCR1, HCN4, HEATR1, HELZ2, HEPH, HERC2, HERC6, HEXB, HEYL, HIF3A, HIVEP2, HIVEP3, HKDC1, HLA-B, HLA-C, HLA-DPA1, HLA-DQA1, HLA-DQB1, HLA-DRB5, HLTF, HPD, HPS1, HRNR, HSD17B11, HSD3B7, HSP90AA1, HSPA1L, HSPA4L, HSPG2, HTT, HUS1B, HYLS1, HYOU1, ICAM3, ID3, IER5, IFNA14, IGDCC4, IGSF1, IGSF10, IGSF3, IL12RB1, IL21R, IL23R, IL33R, IL40, IL9R, IMMT, IMPG1, IMPG2, INTS11, IQCH, IQCN, IQGAP3, IQSEC3, IRF1, IRS1, ITGA11, ITGA2, ITGAE, ITGB4, ITPR2, ITSN1, IVL, IYD, JCAD, KANK4, KAT6B, KBTBD8, KCNA5, KCNH6, KCNJ11, KCNJ13, KCNJ6, KCTD8, KDF1, KDM2B, KDM3B, KDM6B, KIAA0586, KIAA0753, KIAA1549, KIAA1755, KIF18B, KIF20B, KIF3C, KIR2DL1, KLHDC4, KLHL31, KLHL40, KLK14, KLRC1, KMT2D, KNDC1, KRI1, KRIT1, KRT13, KRT16, KRT28, KRT32, KRT4, KRT40, KRT77, KRT83, KRTAP1-4, KRTAP10-1, KRTAP10-10, KRTAP10-2, KRTAP10-3, KRTAP10-6, KRTAP10-7, KRTAP4-1, KRTAP5-10, KRTAP5-5, KRTAP5-7, KRTAP5-8, KRTAP9-3, LAMA1, LAMA3, LAMA5, LAMB1, LAMB4, LAMC1, LARP1B, LDHAL6B, LGALS14, LGR5, LGR6, LILRA4, LILRA6, LILRB2, LILRB3, LMF2, LMO7, LMX1B, LOC102724197, LONP1, LPCAT2, LRIG3, LRIT1, LRP12, LRP1B, LRP2, LRRC15, LRRC18, LRRC32, LRRC53, LRRC63, LRRC74A, LRRC8A, LRRC8E, LRRK2, LRRN3, LSR, LTBP1, LTN1, LVRN, LXN, LY75, LY75-CD302, LYAR, LYPD2, LYZL6, MAGEC1, MAGEC3, MAML3, MAP1A, MAP3K6, MAP7D3, MBD3L1, MBOAT7, MCAM, MCM7, MCUR1, MDN1, MECR, MEF2D, MEGF11, MELTF, MEPCE, MIA2, MIB2, MICA, MICAL1, MIDEAS, MIPEP, MLC1, MLNR, MLXIPL, MME, MMP1, MMP15, MNT, MOB3A, MOB3C, MOCOS, MORC1, MORC2, MPDZ, MPP2, MRGPRX1, MRGPRX3, MRGPRX4, MRO, MROH2A, MROH2B, MROH6, MST1, MT1G, MT4, MTF2, MTMR4, MTNAP1, MUC12, MUC16, MUC17, MUC19, MUC2, MUC21, MUC22, MUC4, MUC5AC, MUC5B, MUC6, MX1, MYBBP1A, MYEOV, MYH13, MYH3, MYL10, MYLK, MYO15A, MYO18B, MYO1B, MYO1C, MYO1E, MYO1G, MYO5A, MYO5B, MYO7A, MYO7B, MYO9B, MYOM3, NAALADL1, NAALADL2, NACAD, NAGPA, NAMPT, NARF, NAT9, NBN, NBPF14, NBPF9, NCAM2, NCAPD2, NCEH1, NCKAP5, NDUFA10, NEB, NFRKB, NFXL1, NGB, NHLRC2, NIBAN2, NID2, NIPA1, NLRC5, NLRP4, NLRP8, NME8, NOA1, NOC2L, NODAL, NOP56, NOS2, NOTCH3, NOTCH4, NPAP1, NPBWR2, NPC1, NPIPB15, NRAP, NT5C3B, NUDT5, NUDT6, NUGGC, NUP205, NUTM2B, NUTM2F, NXPE2, OBP2A, OBSCN, OBSL1, OPRK1, OR10A5, OR10G2, OR10G7, OR10G8, OR10H1, OR10H5, OR10Q1, OR11H6, OR13C5, OR13J1, OR1B1, OR1K1, OR2A25, OR2AG2, OR2AK2, OR2L8, OR2M2, OR2M5, OR2T11, OR2T12, OR2T27, OR2T29, OR2T33, OR2T7, OR2T8, OR2W3, OR4E2, OR51B2, OR51B6, OR51F1, OR51G1, OR51I1, OR56A1, OR56A3, OR56B1, OR5AC2, OR5AK2, OR5D14, OR5H6, OR5K1, OR5L2, OR6B3, OR6N1, OR7A5, OR7G2, OR8B3, OR8G5, OR8S1, OSBP2, OVCH2, P2RY13, PABIR3, PADI4, PALB2, PALLD, PALM2AKAP2, PANK1, PANK4, PAPOLB, PARVB, PASK, PAX5, PCBP4, PCDH12, PCDH15, PCDH18, PCDHA1, PCDHA11, PCDHA13, PCDHA3, PCDHA8, PCDHB10, PCDHB16, PCDHB3, PCDHB5, PCDHB8, PCDHGA11, PCK1, PCNT, PDE10A, PDGFRB, PER1, PER3, PERM1, PEX10, PFAS, PGD, PIDD1, PIEZO1, PIEZO2, PIGO, PIGQ, PIGZ, PIKFYVE, PIM3, PIP5K1C, PITRM1, PJA2, PKD1L1, PKHD1, PLA2G2C, PLA2G4F, PLAAT4, PLAU, PLB1, PLCB1, PLCD1, PLCG2, PLCL1, PLEC, PLEKHA1, PLEKHG6, PLEKHG7, PLEKHH1, PLG, PLIN4, PLPP7, PLPPR3, PLRG1, PLXDC2, PLXNA2, PLXNA4, PLXNB3, PLXND1, PNMA5, PNPLA1, PODN, PODXL, POLE, POLN, POM121C, POPDC2, POSTN, POTEB2, POTEC, POTEF, POTEI, POTEJ, PPARGC1A, PPIL6, PPM1F, PPP1R26, PRAMEF10, PRAMEF11, PRAMEF13, PRAMEF26, PRAMEF6, PRDM16, PREX1, PRG2, PRKCD, PRKCSH, PRMT2IP, PRR22, PRR5, PRR5-ARHGAP8, PRRC2A, PRRC2B, PRRT2, PRUNE2, PSAPL1, PSG11, PSG4, PSG8, PSMD1, PSMG1, PSMG4, PTCH1, PTPN7, PTPRD, PTPRF, PTPRK, PYCR1, PYGB, PYGL, QRICH2, QSER1, QSOX2, RAB35, RAB3IL1, RABEP1, RABGGTA, RAD9A, RAPGEF6, RAPH1, RARRES1, RARS1, RB1CC1, RBM23, RDH8, RECQL5, REG3A, REG3G, RERG, RFC1, RFPL3, RFT1, RFTN1, RGS16, RGSL1, RHBDF1, RHOD, RHPN1, RIGI, RIPOR1, RNASEH2A, RNF113B, RNF183, RNF213, RNPEP, RP1L1, RPAP1, RPP40, RPS10, RPS10-NUDT3, RPS27, RPS6KA2, RPUSD4, RRP1, RRP1B, RRP8, RSAD1, RUNDC1, RWDD3, RXFP4, RXRG, SAAL1, SACK1E, SAMD1, SAMD10, SAMD11, SAMSN1, SAXO2, SAXO6, SCAF4, SCN1A, SCN5A, SCNN1A, SCRIB, SCRN1, SDHA, SDK2, SDR39U1, SDR42E2, SEC14L6, SEC16B, SEC24A, SELP, SEMA3A, SEMA3C, SEMA5B, SEMG2, SEPTIN4, SERHL2, SERPINA6, SERPINB3, SERPINB4, SEZ6, SEZ6L2, SFN, SFTPA1, SFXN4, SH2B3, SH3BP4, SH3PXD2B, SH3RF2, SH3TC2, SHC3, SHISA2, SHLD1, SHOC1, SI, SIAH1, SIGLEC11, SIGLEC12, SIGLEC9, SIRPA, SIRPG, SKOR1, SLC12A3, SLC12A7, SLC13A1, SLC15A5, SLC1A7, SLC22A14, SLC22A16, SLC22A23, SLC24A2, SLC25A10, SLC25A27, SLC26A1, SLC35G6, SLC38A10, SLC38A12, SLC39A14, SLC40A1, SLC44A4, SLC45A2, SLC45A4, SLC5A6, SLC6A12, SLCO1B1, SLCO2A1, SLFN11, SLFN14, SLITRK2, SLX4, SMARCAD1, SMC5, SMG1, SMG6, SMPD4, SMR3A, SMYD4, SNAP91, SNX8, SORBS1, SORCS2, SP100, SP140, SPAG1, SPAG17, SPANXC, SPATA31F1, SPDYE1, SPEN, SPHK2, SPINK5, SPMIP4, SPRR2D, SPRYD4, SPSB3, SPTA1, SPTBN2, SPTBN5, SRRM5, SSC4D, SSC5D, SSH1, SSX2IP, ST3GAL1, STAB1, STEAP1B, STIL, STING1, STK10, STRIP2, STXBP2, SUPT16H, SURF6, SVEP1, SVOPL, SYNE2, SYNE3, SYNJ2, SYNM, SYT8, TACC2, TAF1C, TAF2, TAF3, TAP1, TAPBP, TARBP1, TAS1R2, TAS1R3, TAS2R10, TAS2R20, TAS2R38, TAS2R43, TAS2R60, TBC1D13, TBC1D2, TBC1D8, TBCD, TBCK, TCAF2, TCHH, TCP11, TEKT1, TEKT5, TENM3, TENT5B, TERB1, TFEB, TG, TGFBR3, TGM6, THBS2, THEMIS2, THG1L, THSD7A, TICAM1, TIGD5, TIGD6, TJP3, TK1, TM2D3, TMCC1, TMCC3, TMEM129, TMEM131L, TMEM132C, TMEM175, TMEM184A, TMEM200A, TMEM233, TMEM235, TMEM255B, TMEM260, TMEM270, TMEM43, TMEM86B, TMPRSS11A, TMPRSS2, TMPRSS5, TMTC4, TNC, TNFRSF1B, TNFRSF6B, TNFSF8, TNN, TNPO1, TNR, TNS1, TOGARAM2, TOPAZ1, TPCN2, TPO, TPSD1, TPSG1, TRAK2, TRANK1, TREML4, TRIM66, TRIM73, TRIP12, TRPA1, TRPM5, TRPV5, TSC2, TSHZ2, TSPAN10, TSPAN11, TSPAN4, TSPOAP1, TSSK1B, TTC12, TTC3, TTLL12, TTN, TTYH2, TUBA3E, TUBGCP2, TYW2, UBAC1, UGDH, UGT1A3, UGT1A5, UGT1A8, UGT2B17, UGT2B28, UGT2B4, ULBP1, ULK2, UMODL1, UNC93A, UPK3B, UQCRFS1, USE1, USH1C, USH2A, USHBP1, USP17L10, USP20, USP24, USP26, USP6, UTP6, UTS2, VARS2, VIRMA, VN1R2, VN1R4, VRK3, VWA5B1, VWF, WARS2, WASF2, WBP11, WDFY4, WDR25, WDR27, WDR46, WDR53, WDR55, WDR62, WDR73, WDR81, WDR88, WDR90, WHRN, WIF1, WNT9B, WRAP73, WRN, WT1, WWC3, XIRP1, XRCC1, XYLB, ZAN, ZBP1, ZBTB7C, ZC3H11D, ZCCHC14, ZFC3H1, ZFHX4, ZFP69B, ZFTRAF1, ZFYVE28, ZKSCAN2, ZMAT1, ZMYM6, ZNF155, ZNF180, ZNF212, ZNF221, ZNF235, ZNF260, ZNF276, ZNF28, ZNF292, ZNF331, ZNF343, ZNF354B, ZNF420, ZNF468, ZNF479, ZNF485, ZNF516, ZNF558, ZNF562, ZNF568, ZNF577, ZNF585A, ZNF598, ZNF607, ZNF615, ZNF665, ZNF667, ZNF680, ZNF70, ZNF717, ZNF721, ZNF729, ZNF749, ZNF750, ZNF75A, ZNF77, ZNF790, ZNF98, ZNRF4, ZP3, ZSCAN5C, ZZEF1
Column: NIHMS1587522-supplement-SuppTable8.xlsx-gnomAD_correct_NG-Unnamed_2
Caption: (MNVs), a newly emerging category of sequence variants associated with disease9,10 (also see: https://www.biorxiv.org/content/10.1101/573378v1) (**Supplementary Table 8**)

Genes (1265): A1BG, A2ML1, A4GALT, AADACL3, AARS2, ABCA12, ABCA2, ABCA3, ABCA4, ABCB11, ABCB7, ABCC11, ABCC2, ABCG8, ABHD15, ABHD16A, ACAN, ACCSL, ACIN1, ACKR5, ACSF3, ACSM2B, ACSS1, ACTR3C, ADA2, ADAM10, ADAM21, ADAM8, ADAMTS12, ADAMTS14, ADAMTS4, ADAMTS6, ADAMTS7, ADAMTSL3, ADCK1, ADCY3, ADCY9, ADGRA1, ADGRE1, ADGRF4, ADGRF5, ADHFE1, ADM, ADPGK, AGMO, AHNAK2, AHSG, AIPL1, AIRE, AKAP13, AKAP3, AKNAD1, AKR7A3, ALCAM, ALDH1B1, ALDH1L1, ALDH3B2, ALDH4A1, ALG12, ALPK1, ALPK2, ALX4, ANKLE1, ANKRD18A, ANKRD50, ANKS1B, ANO8, AP1M2, AP3D1, AP4E1, APBA2, APLP1, APOB, APOBEC3F, APOBR, APOC4, APOL1, APPL2, ARAP1, ARFGAP3, ARHGAP25, ARHGAP8, ARHGEF10L, ARHGEF17, ARHGEF28, ARHGEF7, ARSG, ARSI, ART1, ASIC4, ASMTL, ASPRV1, ASPSCR1, ASRGL1, ASTL, ASTN1, ASTN2, ASXL1, ATG2B, ATG4D, ATG7, ATOSA, ATP10D, ATP1B4, ATP4B, ATXN2, AVEN, B3GALT5, B4GALNT2, B4GALT7, BAG3, BDP1, BFSP1, BMP5, BPIFB4, BRME1, BSN, BTN2A1, C10orf71, C10orf90, C11orf68, C1QTNF1, C1orf167, C1orf94, C22orf23, C22orf31, C3orf80, C4orf50, C7orf57, CAB39L, CABIN1, CACHD1, CACNA1H, CACTIN, CALHM1, CAMKV, CAMTA2, CAND2, CAPN12, CARD11, CASP9, CBARP, CBLB, CCDC110, CCDC12, CCDC148, CCDC159, CCDC183, CCDC27, CCDC40, CCDC71, CCDC74B, CCDC88B, CCDC9, CCNE2, CCNJL, CCT5, CD302, CD86, CDAN1, CDCA4, CDCP1, CDH1, CDH15, CDHR2, CDK11A, CEACAM6, CEP131, CEP192, CEP290, CEP55, CERS3, CES5A, CFAP69, CHAT, CHERP, CHPF, CHST15, CIB4, CILK1, CILP, CIROZ, CIT, CLCNKA, CLCNKB, CLEC10A, CLEC18A, CLMN, CLOCK, CLPTM1, CLTCL1, CNOT3, CNOT4, CNR2, CNST, COG3, COG8, COL16A1, COL1A1, COL22A1, COL23A1, COL24A1, COL28A1, COL4A3, COL5A1, COL5A2, COL6A1, COL6A2, COL6A3, COL7A1, COL9A2, COLEC12, COMMD8, COPE, COQ8B, CPA6, CPAMD8, CPN2, CPNE1, CPXM2, CRB2, CRTC3, CRYBG1, CSF1, CSF1R, CSF2RA, CSGALNACT1, CSPG4, CST3, CSTL1, CT47B1, CTAGE1, CTAGE9, CTNNA2, CTRL, CTSK, CTXN3, CUBN, CUL7, CXCL16, CYB5R2, CYP2A7, CYP2C19, CYP4F12, CYP4F3, CYP4V2, DAPK1, DAPL1, DCAF6, DCHS1, DCLRE1C, DDAH1, DDX11, DDX31, DDX51, DEFB132, DENND1A, DENND2A, DENND6B, DEPDC1, DGKI, DHRS2, DHRS3, DHRSX, DIDO1, DIPK1C, DLG5, DLK2, DLL3, DMBT1, DMRT3, DMRTC2, DNAAF1, DNAAF5, DNAH17, DNAH3, DNAH5, DNAH8, DNAJB13, DNASE2, DNHD1, DNMBP, DNMT1, DOCK6, DOCK9, DPCD, DPPA4, DRC1, DRD1, DRD4, DROSHA, DSCC1, DSPP, DUOX1, DVL1, DYNAP, DYNC1LI1, DZANK1, DZIP1L, E2F4, EBF2, ECEL1, ECHDC3, ECT2L, EDEM3, EEF1AKMT3, EFCAB12, EFCAB7, EFEMP2, EFHB, EGFLAM, ENC1, ENO3, ENPP6, ENPP7, ENTPD4, EPCAM, EPHA3, EPN2, EPS8L3, ERCC4, ERG, ERV3-1, ESPL1, ESPNL, ESR1, ETAA1, EVC2, EVI2A, EVPL, EXOSC5, F2RL1, F5, FAAH2, FAIM, FAM178B, FAM47B, FAM53A, FAM86B1, FAM86B2, FANCA, FAT1, FAT2, FAXC, FBN3, FBXL13, FBXO34, FBXO40, FBXO47, FBXW10B, FCN2, FECH, FEZ2, FGFRL1, FHOD1, FIZ1, FLG, FLNB, FLNC, FLVCR2, FOLH1, FOXD4L5, FOXRED2, FRAS1, FRMD4B, FRMPD1, FRMPD2, FRYL, FSD1, FSIP2, FTHL17, FUT5, FUT6, GABRA5, GAK, GALC, GALNT18, GAS2L3, GATA5, GATD3, GBP1, GC, GCKR, GDF9, GDPGP1, GFM1, GFRA1, GFRAL, GK2, GLT6D1, GLTPD2, GLYATL3, GMEB2, GMPPB, GNL1, GNPTAB, GOLGA3, GOLGA6C, GOLGA6D, GOLGA6L2, GOLGA8H, GOLGA8M, GOLGA8O, GOLGA8S, GOLGB1, GPAA1, GPC6, GPLD1, GPR157, GPR35, GPR42, GPRIN2, GRB10, GRIN3A, GRIN3B, GRK4, GSDME, GSG1L, GSTM5, GTSE1, GXYLT1, HAAO, HAL, HAUS3, HAVCR1, HCN4, HEATR1, HELZ2, HEPH, HERC2, HERC6, HEXB, HEYL, HIF3A, HIVEP2, HIVEP3, HKDC1, HLA-B, HLA-C, HLA-DPA1, HLA-DQA1, HLA-DQB1, HLA-DRB5, HLTF, HPD, HPS1, HRNR, HSD17B11, HSD3B7, HSP90AA1, HSPA1L, HSPA4L, HSPG2, HTT, HUS1B, HYLS1, HYOU1, ICAM3, ID3, IER5, IFNA14, IGDCC4, IGSF1, IGSF10, IGSF3, IL12RB1, IL21R, IL23R, IL33R, IL40, IL9R, IMMT, IMPG1, IMPG2, INTS11, IQCH, IQCN, IQGAP3, IQSEC3, IRF1, IRS1, ITGA11, ITGA2, ITGAE, ITGB4, ITPR2, ITSN1, IVL, IYD, JCAD, KANK4, KAT6B, KBTBD8, KCNA5, KCNH6, KCNJ11, KCNJ13, KCNJ6, KCTD8, KDF1, KDM2B, KDM3B, KDM6B, KIAA0586, KIAA0753, KIAA1549, KIAA1755, KIF18B, KIF20B, KIF3C, KIR2DL1, KLHDC4, KLHL31, KLHL40, KLK14, KLRC1, KMT2D, KNDC1, KRI1, KRIT1, KRT13, KRT16, KRT28, KRT32, KRT4, KRT40, KRT77, KRT83, KRTAP1-4, KRTAP10-1, KRTAP10-10, KRTAP10-2, KRTAP10-3, KRTAP10-6, KRTAP4-1, KRTAP5-10, KRTAP5-5, KRTAP5-7, KRTAP5-8, KRTAP9-3, LAMA1, LAMA3, LAMA5, LAMB1, LAMB4, LAMC1, LARP1B, LDHAL6B, LGALS14, LGR5, LGR6, LILRA4, LILRA6, LILRB2, LILRB3, LMF2, LMO7, LMX1B, LOC400499, LONP1, LORICRIN, LPCAT2, LRIG3, LRIT1, LRP12, LRP1B, LRP2, LRRC15, LRRC18, LRRC32, LRRC53, LRRC63, LRRC74A, LRRC8A, LRRC8E, LRRK2, LRRN3, LSR, LTBP1, LTN1, LVRN, LXN, LY75, LY75-CD302, LYAR, LYPD2, MAGEC1, MAGEC3, MAML3, MAP1A, MAP3K6, MAP7D3, MBD3L1, MBOAT7, MCAM, MCM7, MCUR1, MDN1, MECR, MEF2D, MEGF11, MELTF, MEPCE, MIA2, MIB2, MICA, MICAL1, MIDEAS, MIPEP, MLC1, MLNR, MLXIPL, MME, MMP1, MMP15, MNT, MOB3A, MOB3C, MOCOS, MORC1, MORC2, MPDZ, MPP2, MRGPRX1, MRGPRX3, MRGPRX4, MRO, MROH2A, MROH2B, MROH6, MST1, MT1G, MT4, MTF2, MTMR4, MTNAP1, MUC12, MUC16, MUC17, MUC19, MUC2, MUC21, MUC22, MUC4, MUC5AC, MUC5B, MUC6, MX1, MYBBP1A, MYEOV, MYH13, MYH3, MYL10, MYLK, MYO15A, MYO18B, MYO1B, MYO1C, MYO1E, MYO1G, MYO5A, MYO5B, MYO7A, MYO7B, MYO9B, MYOM3, NAALADL1, NAALADL2, NACAD, NAGPA, NAMPT, NARF, NAT9, NBN, NCAM2, NCAPD2, NCEH1, NCKAP5, NDUFA10, NEB, NFRKB, NFXL1, NGB, NHLRC2, NIBAN2, NID2, NIPA1, NLRC5, NLRP4, NLRP8, NME8, NOA1, NOC2L, NODAL, NOP56, NOS2, NOTCH3, NOTCH4, NPAP1, NPBWR2, NPC1, NPIPB15, NRAP, NT5C3B, NUDT5, NUDT6, NUGGC, NUP205, NUTM2B, NUTM2F, NXPE2, OBP2A, OBSCN, OBSL1, OPRK1, OR10A5, OR10G2, OR10G7, OR10G8, OR10H1, OR10H5, OR10Q1, OR11H6, OR13J1, OR1K1, OR2A25, OR2AG2, OR2AK2, OR2M2, OR2M5, OR2T12, OR2T27, OR2T29, OR2T33, OR2T7, OR2T8, OR2W3, OR4E2, OR51B6, OR51I1, OR56A1, OR56A3, OR56B1, OR5AC2, OR5AK2, OR5D14, OR5H6, OR5K1, OR5L2, OR6B3, OR6N1, OR7A5, OR7G2, OR8G5, OSBP2, OVCH2, P2RY13, PABIR3, PADI4, PALB2, PALLD, PALM2AKAP2, PANK1, PANK4, PAPOLB, PARVB, PASK, PAX5, PCBP4, PCDH12, PCDH15, PCDH18, PCDHA1, PCDHA11, PCDHA13, PCDHA3, PCDHA8, PCDHB10, PCDHB3, PCDHB5, PCDHB8, PCDHGA11, PCK1, PCNT, PDE10A, PDGFRB, PER1, PER3, PERM1, PEX10, PFAS, PGD, PIDD1, PIEZO1, PIEZO2, PIGO, PIGQ, PIGZ, PIKFYVE, PIM3, PIP5K1C, PITRM1, PJA2, PKD1L1, PKHD1, PLA2G2C, PLA2G4F, PLAAT4, PLAU, PLB1, PLCB1, PLCD1, PLCG2, PLCL1, PLEC, PLEKHA1, PLEKHG6, PLEKHG7, PLEKHH1, PLG, PLIN4, PLPP7, PLPPR3, PLRG1, PLXDC2, PLXNA2, PLXNA4, PLXNB3, PLXND1, PNMA5, PNPLA1, PODN, PODXL, POLE, POLN, POPDC2, POSTN, POTEB2, POTEC, POTEF, POTEI, POTEJ, PPARGC1A, PPIL6, PPM1F, PPP1R26, PRAMEF10, PRAMEF25, PRAMEF6, PRDM16, PREX1, PRG2, PRKCD, PRKCSH, PRMT2IP, PRR22, PRR5, PRR5-ARHGAP8, PRRC2A, PRRT2, PRUNE2, PSAPL1, PSG11, PSG4, PSG8, PSMD1, PSMG1, PSMG4, PTCH1, PTPN7, PTPRD, PTPRF, PTPRK, PYCR1, PYGB, PYGL, QRICH2, QSER1, QSOX2, RAB35, RAB3IL1, RABEP1, RABGGTA, RAD9A, RAPGEF6, RAPH1, RARRES1, RARS1, RB1CC1, RBM23, RDH8, RECQL5, REG3A, REG3G, RERG, RFC1, RFPL3, RFT1, RFTN1, RGS16, RGSL1, RHBDF1, RHOD, RHPN1, RIGI, RIPOR1, RNASEH2A, RNF113B, RNF183, RNF213, RNPEP, RP1L1, RPAP1, RPP40, RPS10, RPS10-NUDT3, RPS27, RPS6KA2, RPUSD4, RRP1, RRP1B, RRP8, RSAD1, RUNDC1, RWDD3, RXFP4, RXRG, SAAL1, SACK1E, SAMD1, SAMD10, SAMD11, SAMSN1, SAXO2, SAXO6, SCAF4, SCN1A, SCN5A, SCNN1A, SCRIB, SCRN1, SDHA, SDK2, SDR39U1, SDR42E2, SEC14L6, SEC16B, SEC24A, SELP, SEMA3A, SEMA3C, SEMA5B, SEMG2, SEPTIN4, SERHL2, SERPINA6, SERPINB3, SERPINB4, SEZ6, SEZ6L2, SFN, SFTPA1, SFXN4, SH2B3, SH3BP4, SH3PXD2B, SH3RF2, SH3TC2, SHC3, SHISA2, SHLD1, SHOC1, SI, SIAH1, SIGLEC11, SIGLEC12, SIGLEC9, SIRPA, SIRPG, SKOR1, SLC12A3, SLC12A7, SLC13A1, SLC15A5, SLC1A7, SLC22A14, SLC22A16, SLC22A23, SLC24A2, SLC25A10, SLC25A27, SLC26A1, SLC35G6, SLC38A10, SLC38A12, SLC39A14, SLC40A1, SLC44A4, SLC45A2, SLC45A4, SLC5A6, SLC6A12, SLCO1B1, SLCO2A1, SLFN11, SLFN14, SLITRK2, SLX4, SMARCAD1, SMC5, SMG1, SMG6, SMPD4, SMR3A, SMYD4, SNAP91, SNX8, SORBS1, SORCS2, SP100, SP140, SPAG1, SPAG17, SPANXC, SPATA31F1, SPDYE1, SPEN, SPHK2, SPINK5, SPMIP4, SPRR2D, SPRYD4, SPSB3, SPTA1, SPTBN2, SPTBN5, SRRM5, SSC4D, SSC5D, SSH1, SSX2IP, ST3GAL1, STAB1, STEAP1B, STIL, STING1, STK10, STRIP2, STXBP2, SUPT16H, SURF6, SVEP1, SVOPL, SYNE2, SYNE3, SYNJ2, SYNM, SYT8, TACC2, TAF1C, TAF2, TAF3, TAP1, TAPBP, TARBP1, TAS1R2, TAS1R3, TAS2R10, TAS2R20, TAS2R38, TAS2R43, TAS2R60, TBC1D13, TBC1D2, TBC1D8, TBCD, TBCK, TCAF2, TCHH, TCP11, TEKT1, TEKT5, TENM3, TENT5B, TERB1, TFEB, TG, TGFBR3, TGM6, THBS2, THEMIS2, THG1L, THSD7A, TICAM1, TIGD5, TIGD6, TJP3, TK1, TM2D3, TMCC1, TMCC3, TMEM129, TMEM131L, TMEM132C, TMEM175, TMEM184A, TMEM200A, TMEM233, TMEM235, TMEM255B, TMEM260, TMEM270, TMEM43, TMEM86B, TMPRSS11A, TMPRSS2, TMPRSS5, TMTC4, TNC, TNFRSF1B, TNFRSF6B, TNFSF8, TNN, TNPO1, TNR, TNS1, TOGARAM2, TOPAZ1, TPCN2, TPO, TPSD1, TPSG1, TRAK2, TRANK1, TREML4, TRIM66, TRIM73, TRIP12, TRPA1, TRPM5, TRPV5, TSC2, TSHZ2, TSPAN10, TSPAN11, TSPAN4, TSPOAP1, TSSK1B, TTC12, TTC3, TTLL12, TTN, TTYH2, TUBA3E, TUBGCP2, TYW2, UBAC1, UGDH, UGT1A1, UGT2B17, UGT2B28, UGT2B4, ULBP1, ULK2, UMODL1, UNC93A, UPK3B, UQCRFS1, USE1, USH1C, USH2A, USHBP1, USP17L10, USP20, USP24, USP26, USP6, UTP6, UTS2, VARS2, VIRMA, VN1R2, VN1R4, VRK3, VWA5B1, VWF, WARS2, WASF2, WBP11, WDFY4, WDR25, WDR27, WDR46, WDR53, WDR55, WDR62, WDR73, WDR81, WDR88, WDR90, WHRN, WIF1, WNT9B, WRAP73, WRN, WT1, WWC3, XIRP1, XRCC1, XYLB, ZAN, ZBP1, ZBTB7C, ZC3H11D, ZCCHC14, ZFC3H1, ZFHX4, ZFP69B, ZFTRAF1, ZFYVE28, ZKSCAN2, ZMAT1, ZMYM6, ZNF155, ZNF180, ZNF212, ZNF221, ZNF235, ZNF260, ZNF276, ZNF28, ZNF292, ZNF331, ZNF343, ZNF354B, ZNF420, ZNF468, ZNF479, ZNF485, ZNF516, ZNF558, ZNF562, ZNF568, ZNF577, ZNF585A, ZNF598, ZNF607, ZNF615, ZNF665, ZNF667, ZNF680, ZNF70, ZNF717, ZNF721, ZNF729, ZNF749, ZNF750, ZNF75A, ZNF77, ZNF790, ZNF98, ZNRF4, ZP3, ZSCAN5C, ZZEF1
Column: NIHMS1587522-supplement-SuppTable8.xlsx-gnomAD_correct_NG-Unnamed_3
Caption: (MNVs), a newly emerging category of sequence variants associated with disease9,10 (also see: https://www.biorxiv.org/content/10.1101/573378v1) (**Supplementary Table 8**)

Paper: PMC7723518 (part 3 of 3)
